Source: Rummagene, which extracts columns of genes from supplementary tables. Genes are given as human symbols even where the study used another organism, and not in the table's order.

Genes (131): ABHD4, ACO1, ACOT1, ACOT8, ACSBG2, ACSL4, ACSL5, ACSM6, ADPRS, AFMID, ALKBH3, APEX2, ARMC1, AS3MT, ATAD3C, ATP5MGL, ATP6V1C2, BRI3BP, CCDC90B, CDS1, CDS2, CEBPZOS, CFAP410, CIAPIN1, CMSS1, CORO7-PAM16, COXFA4L2, CTDSP2, CTPS2, CTU2, CYB5R1, CYP2E1, DDAH2, DDHD1, DDT, DEPP1, DGKA, DHFR, DHFR2, DHRS3, DHRS7, DIABLO, DMAC2, DNAJA2, DPYSL4, EIF2A, ENO4, ENOSF1, ENY2, ETNPPL, FAHD1, FBP1, FOCAD, G0S2, GART, GDAP1, GK5, GLUL, GSTP1, GTPBP8, HELB, HIGD1C, HIGD2B, HK1, HK2, HKDC1, HSPB6, HYKK, IDNK, ILF3, IMPA2, JARID2, LRRC36, LYSMD2, MBTPS2, METTL13, MOCOS, MSTO1, MTLN, MTNAP1, MYBPH, NADK2, NDFIP2, NDUFC2-KCTD14, NOL7, NUDT1, PACS2, PAPSS2, PCMTD2, PEMT, PFKL, PGM2L1, PHYKPL, PIN4, PPCS, PRDX1, PSMB4, PYROXD2, RAD51, RAD51C, RPL7L1, RRP15, SDS, SIRT1, SLC11A1, SLC11A2, SLC22A5, SLC25A2, SLC27A1, SLC37A4, SLC3A1, SPATA18, SS18L2, TAT, TMBIM6, TMEM135, TMEM14A, TMEM14B, TMEM223, TMPPE, TRABD, TRAK1, TRMT61A, TRPT1, TTC27, TYW2, UGP2, UPP2, UQCC5, YJEFN3, ZNHIT3
Column: lqad107.nxml-Table_1-Unnamed_0

Paper: PMC11418223
